Paper: PMC11364925
Source: Rummagene, which extracts columns of genes from supplementary tables. Genes are given as human symbols even where the study used another organism, and not in the table's order.

Column: IJB-22-e3718.nxml-Table_1-Selected_targets
Genes (14): MMP9 RHOA PIK3CA IKBKB JAK2 EGFR CCND1 SRC MAPK1 NFKB1 AKT1 BRAF STAT3 CTNNB1
